Paper: PMC11302836
Source: Rummagene, which extracts columns of genes from supplementary tables. Genes are given as human symbols even where the study used another organism, and not in the table's order.

Column: 12870_2024_Article_5463.nxml-Table_1-Number
Genes (6): MSH5, BAG6, C6orf47, GPANK1, PRB3, CLIC1
